Paper: PMC11227097
Source: Rummagene, which extracts columns of genes from supplementary tables. Genes are given as human symbols even where the study used another organism, and not in the table's order.

Column: supplementary_figures.pdf-0-Unnamed_1
Genes (5): PDE8B RNF13 SMIM8 VEGFC WDR41

Column: supplementary_figures.pdf-0-PDE10A
Genes (5): CADM1 GNAI1 PRAG1 SIVA1 SNX8

Column: supplementary_figures.pdf-0-ENSG00000177369
Genes (8): ADSS1 ALDH2 DUSP16 KIAA1217 MAL2 PDE7A SPATA13 SULF1

Column: supplementary_figures.pdf-0-PPP6R1
Genes (6): COMMD7 DNMT3B FOXA2 LRRC37A2 TMEM86B TSHZ3

Column: supplementary_tables.xlsx-ST3_cond_coloc_TWAS-Unnamed_1
Genes (271): A3GALT2 AADAT ABCC1 ABO ADCY9 ADO ADORA2B ADSS1 AKAP19 AKIRIN2 AKR7A2 AKT1 ALDH2 ANXA5 ARL17A ARNT ASL ASXL2 ATP1B2 ATP2A1 ATXN2L ATXN3 B3GALT5 BAHD1 BBS2 BOK BRAP BRD3 BRD3OS C1QTNF4 C1orf116 C2orf42 C6orf163 CA8 CADM1 CAPZB CCBE1 CCDC17 CCDC187 CCDC32 CCN4 CCNT2 CD9 CENPV CEP128 CFAP206 CHRNA9 CHST1 CLN3 CNPPD1 COMMD2 COMMD7 COPZ2 CPPED1 CRHR1 CSNK1G1 CTSK CYB5D1 CYBRD1 CYSTM1 DACT2 DCAKD DIO1 DIO2 DNMT3B DTWD1 DUSP16 EIF2B2 EIF2B3 EIF3C EIF3CL EIF4ENIF1 EMC1 FAM180B FAM227B FDFT1 FGF7 FMO2 FNBP4 FOXA2 FOXL2 FOXL2NB FRS2 GATA3 GJB7 GLIS3 GNAI1 GNG12 GNGT2 GOLM1 GSTM1 GSTM2 HOXA5 HSPBP1 IFT25 IGF2BP2 IGSF5 ILRUN INPP1 ITPK1 JADE1 KANK1 KANSL1 KIAA0753 KIAA1217 KLHL27 KNL1 KRT18 LGSN LIMK2 LIPH LOXL2 LRP8 LRRC37A LRRC37A2 LY75 MAGOH MAL2 MAPT MARVELD2 MAST2 MFSD6 MICOS10 MKRN2 MRM2 MRTO4 MTCH2 MYBPC3 NACC2 NBL1 NCOR1 NDUFB1 NEIL2 NEK6 NFRKB NHEJ1 NKX2-3 NPIPB7 NPIPB9 NR3C2 NSF NUCKS1 NUPR1 OCLN ORC3 PARN PCGF2 PDE10A PDE7A PDE8B PHC2 PIGL PIK3IP1 PILRA PILRB PISD PITPNM3 PLA2R1 PLD4 PLEKHH2 PLEKHM1 PM20D1 POLDIP2 POLH POM121C PPARG PPARGC1A PPP1R3B PPP2R1B PPP2R5A PPP2R5C PPP6R1 PRAG1 PRDM11 PRR14L PSMB7 PSMC3 PTPRS RAB20 RAB29 RABGEF1 RAPGEF1 RAPSN RBM47 RETREG2 RIF1 RMDN3 RNF13 RNF144B RNF185 RXRA SARM1 SCNN1B SECISBP2L SELENOM SERPING1 SFI1 SGF29 SGK1 SH2B1 SHBG SIVA1 SLC17A1 SLC23A2 SLC23A3 SLC25A12 SLC25A37 SLC2A6 SLC35A1 SLC39A13 SLC41A1 SLC43A3 SLC4A2 SLC66A1 SLC9A2 SMIM8 SMOC2 SNX1 SNX8 SOX9 SPATA13 SPATA7 SPDYE5 STARD13 STK25 SULF1 SULT1A1 SULT1A2 SYN2 SYT13 TBC1D2 TBCA TCEANC2 TGFB2 TH THAP4 TIMP4 TM4SF4 TMCO4 TMEM163 TMEM45B TMEM63B TMEM69 TMEM86B TNFSF13 TNP1 TPO TRIM14 TRIM2 TRMO TSHR TSHZ3 TTC19 TTYH3 TUFM UBR7 VAV3 VEGFA VEGFC WDR41 WNT3 WWTR1 XPA YIPF1 ZBED3 ZBTB42 ZCWPW1 ZNF292 ZNF462 ZNF565 ZSWIM7

Column: supplementary_tables.xlsx-ST8_PWAS-Unnamed_3
Genes (1272): A1BG A4GALT ABO ACAA1 ACADVL ACAN ACAP2 ACE ACOT13 ACP1 ACP5 ACP6 ACTN1 ACVRL1 ACY1 ACYP2 ADA2 ADAM22 ADAM23 ADAMTS13 ADAMTS5 ADAMTSL1 ADAMTSL2 ADGRE2 ADGRF5 ADGRG1 ADH1A ADH1C ADH5 ADH6 ADH7 ADIPOQ ADK ADM ADPRS ADSS1 AFM AGFG1 AGO3 AGRN AGRP AGT AHCYL1 AHSG AIF1L AK1 AK2 AKR1A1 AKR1B1 AKR1C3 AKR1C4 AKR1D1 AKR7A2 AKR7A3 AKT1 ALAD ALCAM ALDH3A1 ALDOC ALPG ALPP AMBP AMIGO2 AMPD2 AMY1A AMY2A AMY2B ANG ANGPT2 ANGPTL1 ANGPTL3 ANGPTL4 ANPEP ANTXR2 ANXA1 ANXA11 ANXA2 ANXA4 ANXA5 ANXA7 AOC1 AP1G2 AP2A2 APCS APEX1 APLP2 APMAP APOA4 APOA5 APOBEC3G APOC1 APOC3 APOE APOH APOL1 APOL3 APP APRT ARF4 ARFIP1 ARHGAP1 ARHGAP25 ARHGAP45 ARHGEF25 ARL3 ARRB1 ARSK ART3 ART4 ASAH2 ASF1A ASGR1 ASIP ASL ASPH ASPN ATP1B2 ATRN ATXN3 AZGP1 B3GAT3 B3GNT2 B3GNT8 B4GALT1 B4GALT2 B4GALT6 B4GALT7 BCAM BCAN BCAT2 BCHE BDH2 BLVRA BLVRB BMP1 BMPER BOC BOLA1 BPGM BPI BPIFB1 BPNT1 BPNT2 BST1 BTD C11orf68 C1QC C1QL1 C1QTNF3 C1QTNF5 C1QTNF9 C1R C1RL C1S C1orf56 C3 C4BPA C5 C6 C7 C8G C9 CA1 CA10 CA13 CA3 CA6 CACNA2D3 CACYBP CADM1 CADM2 CALCB CALCOCO2 CAMP CAPG CAPN2 CASP3 CAT CBL CBLN1 CBLN4 CBR1 CBR3 CCDC126 CCDC134 CCDC50 CCL14 CCL15 CCL16 CCL17 CCL18 CCL22 CCL23 CCL25 CCL3 CCL5 CCL7 CCL8 CCN4 CCN5 CCT5 CD109 CD14 CD177 CD200 CD200R1 CD209 CD248 CD274 CD300A CD300C CD33 CD36 CD46 CD48 CD55 CD58 CD59 CD5L CD68 CD86 CD8A CDCP1 CDH17 CDHR5 CDNF CDON CEL CEMIP2 CES1 CFD CFH CFHR1 CFHR2 CFHR4 CFHR5 CFI CHAD CHGA CHI3L1 CHIT1 CHKB CHL1 CHMP2B CHRDL2 CHST11 CHST12 CHST4 CHST9 CLEC11A CLEC12A CLEC1B CLEC3B CLEC4G CLIC4 CLIC5 CLINT1 CLMP CLPS CLSTN1 CLSTN2 CMPK1 CNDP1 CNP CNRIP1 CNTFR CNTN1 CNTN2 CNTN4 CNTN5 CNTNAP2 COCH COL15A1 COL18A1 COL2A1 COL6A1 COL6A2 COL6A3 COL9A1 COLEC11 COLEC12 COMP COQ8B CP CPA4 CPB1 CPB2 CPM CPN2 CPNE1 CPOX CPQ CPXM1 CR1 CR2 CRABP2 CREB3L4 CREG1 CRELD1 CRHBP CRIPTO CRISP2 CRISPLD2 CRK CRKL CRLF1 CROT CRP CRTAC1 CRTAM CRYZ CSF1R CSF2RB CSK CST1 CST2 CST3 CST4 CST5 CST7 CTRB1 CTRB2 CTSB CTSE CTSF CTSH CTSO CTSS CTSV CTSZ CX3CL1 CXCL1 CXCL10 CXCL11 CXCL12 CXCL16 CXCL2 CXCL6 CYB5D2 CYB5R2 DAPP1 DARS1 DARS2 DBI DCLK1 DCTD DDAH1 DDOST DDX19A DDX19B DECR1 DEFB1 DKK1 DKK3 DLK1 DLK2 DLL1 DLL4 DMKN DNAJA4 DNAJB11 DNAJB4 DNAJC10 DNER DOK2 DPEP1 DPEP2 DPP7 DPT DSC2 DSCAM DSG2 DTD1 DTD2 DTYMK DUSP28 DUT DYNLL2 EBI3 ECH1 ECI1 ECI2 ECM1 EDAR EDDM3A EDIL3 EFEMP1 EFNA4 EFNA5 EFNB2 EGF EGFR EIF4B ELANE EMILIN3 ENG ENGASE ENO2 ENO3 ENPEP ENPP5 ENPP6 ENPP7 ENTPD1 ENTPD5 ENTPD6 EPHA1 EPHA10 EPHA2 EPHA4 EPHA5 EPHB1 EPHB2 EPHB4 EPHB6 ERAP1 ERAP2 ERBB3 ERLEC1 ERO1A ESAM ESD ESM1 EVL F10 F11 F13B F2 F5 F7 FABP1 FABP2 FAF2 FAH FAHD1 FAIM FAM151A FAM171B FAM177A1 FAM20A FAM20B FAM3B FAM3D FAS FASN FBLN1 FBLN5 FCER2 FCGR2A FCGR2B FCGR3A FCGR3B FCMR FCN1 FCN2 FCN3 FCRL1 FCRL3 FCRL4 FCRL6 FCRLB FER FETUB FGF2 FGF7 FGFBP3 FGFR1 FGFR3 FGG FGL1 FH FHIT FJX1 FKBP1B FKBP4 FKBP7 FLII FLRT2 FLRT3 FMOD FN1 FOLR2 FOLR3 FREM2 FRZB FST FSTL1 FUT3 FUT5 FUT8 GAA GABARAPL2 GALNT13 GALNT16 GAS1 GAS6 GBP1 GBP2 GC GCA GCLM GDF15 GDI2 GFRA1 GFRA2 GFRAL GGH GHR GKN2 GLCE GLIPR2 GLRX GLRX2 GLTPD2 GLUL GM2A GMFG GMPR GMPR2 GNLY GNPNAT1 GNPTG GNRH2 GOLM1 GP1BA GP6 GPC1 GPC5 GPD1 GPNMB GPT GPX7 GRAMD1C GREM1 GREM2 GRHPR GRN GSN GSR GSS GSTA1 GSTM1 GSTM3 GSTM4 GSTO1 GSTP1 GSTZ1 GUCA2B GUK1 GUSB GXYLT1 GZMK H6PD HADH HAGH HAPLN1 HARS1 HAVCR1 HAVCR2 HBZ HDGF HDHD2 HEBP1 HEXB HEXIM1 HGFAC HHIP HIBCH HINT1 HK3 HMBS HNRNPAB HP HPGDS HRG HS3ST3A1 HS3ST3B1 HS6ST1 HS6ST3 HSP90B1 HSPA13 HSPB1 HSPG2 HTATIP2 HTN3 HTRA1 HYAL1 IBSP ICAM1 ICAM5 ICOSLG IDH1 IDI2 IDUA IFNAR1 IFNLR1 IGDCC4 IGF1R IGF2R IGFBP2 IGFBP3 IGFBP6 IGFBP7 IGFLR1 IGLL1 IGLON5 IGSF3 IGSF8 IHH IL10RB IL11RA IL12B IL15RA IL16 IL17B IL17RA IL17RD IL18BP IL18R1 IL1R1 IL1R2 IL1RAP IL1RN IL20RA IL22RA2 IL23R IL27RA IL2RA IL2RB IL33R IL36R IL5RA IL6R IL6ST IL7R IMPA1 INHBA INHBB INHBC INPP5B IRAG1 IRF3 ISG15 ISLR2 ITIH1 ITIH2 ITIH3 ITIH4 ITIH5 ITLN1 ITPA JAG1 JAM3 KDR KIAA1549L KIFBP KIR2DL3 KIRREL2 KL KLB KLK10 KLK11 KLK13 KLK14 KLK15 KLK7 KLK8 KLKB1 KNG1 KPNA6 KREMEN1 KRT1 KYNU LAG3 LAMC2 LANCL1 LAP3 LARGE1 LAYN LBP LCT LDHA LDLRAP1 LECT2 LEFTY2 LEPR LGALS3 LGALS3BP LGALS4 LGALS7 LGALS9 LGALSL LGMN LGR5 LIFR LILRA2 LILRA4 LILRA5 LILRA6 LILRB1 LILRB2 LILRB3 LILRB5 LINGO1 LIPN LMAN2 LMAN2L LONP1 LRIG1 LRIG3 LRP11 LRP4 LRP8 LRPAP1 LRRC15 LRRC32 LRRC4C LSAMP LTA4H LTBP4 LUM LY75 LY9 LYN LYPD3 LYVE1 MAN1A2 MAN1C1 MAN2B2 MANBA MANEA MANF MANSC1 MANSC4 MAP3K3 MAPK12 MAPK3 MAPK9 MAPKAPK2 MAPRE1 MATN2 MATN3 MATN4 MAX MBL2 MCL1 MDGA1 MDGA2 MESD MET METTL24 MFAP2 MFAP4 MFGE8 MFNG MGAT4B MGP MIA MIF MINPP1 MMP1 MMP10 MMP12 MMP13 MMP19 MMP2 MMP7 MMP8 MMP9 MPO MRC1 MRC2 MSMB MSR1 MST1 MTAP MTHFD1 MTHFS MTHFSD MTIF3 MUC16 MX1 MXRA7 MXRA8 MYO6 MYOC NAAA NADK NAGK NAGLU NAGPA NANS NAP1L4 NAPA NAPG NAXE NCAM1 NCAM2 NCAN NCF1 NCK2 NCR1 NDST1 NECTIN2 NEGR1 NEK7 NELL1 NEO1 NETO1 NFASC NID1 NID2 NISCH NLGN1 NLGN2 NME2 NME4 NMRAL1 NMT2 NOG NOTCH1 NOTCH3 NOTUM NPNT NPPB NPTX1 NPTX2 NPTXR NPW NQO1 NQO2 NRP1 NRP2 NSFL1C NT5C NT5C3A NT5E NTF3 NTM NTN1 NTN4 NTNG1 NTRK2 NTRK3 NUCB1 NUDT12 NUDT2 NUDT5 NUDT9 OAF OBP2B OGN OLFM1 OLFM2 OVCA2 OXT P4HB PAK4 PAM PAPPA PARK7 PCDH10 PCDH9 PCK1 PCOLCE PCOLCE2 PCSK1 PCSK7 PCSK9 PCYOX1 PDCD1LG2 PDCD5 PDCD6 PDCD6IP PDE5A PDGFD PDGFRB PDGFRL PDHX PDIA5 PDLIM1 PDXK PEAR1 PEBP1 PENK PEX14 PF4 PF4V1 PFKM PGAM2 PGD PGLS PGLYRP1 PGLYRP2 PGLYRP3 PGP PHPT1 PIANP PIGR PILRA PIN1 PIP PKDCC PKM PLA2G2A PLA2R1 PLAT PLAU PLAUR PLCB1 PLCG1 PLCG2 PLD3 PLEK PLEKHA1 PLG PLTP PLXNA1 PLXNA4 PLXNB2 PLXNC1 PLXND1 PMEL PMM2 PNKP PNLIPRP1 PNLIPRP2 PNP POFUT1 POFUT3 POGLUT1 POGLUT3 POMGNT2 POR POSTN PPCS PPIC PPID PPIE PPIF PPIH PPIL1 PPM1A PPT1 PRCP PRDX1 PRDX3 PRDX6 PREP PRKCA PRKCB PRKCSH PROC PROK2 PROS1 PRSS1 PRSS2 PRSS22 PRSS27 PRSS57 PRSS8 PRTN3 PRXL2A PSAPL1 PSAT1 PSG4 PSG5 PSMB1 PSMB4 PSMD9 PSME2 PTGDS PTGFRN PTGR1 PTGR3 PTK7 PTN PTPRJ PTPRS PTPRU PXDN PYGL PYY QDPR QPCT QPCTL QSOX2 RAB21 RAB2A RAB6B RARRES1 RARRES2 RBM17 RBP1 RBP7 RCN3 RDX RECQL REG1A REG1B REG3A REG3G REG4 RELT REN RET RETN RGMA RGMB RGS10 RHOC RIDA RIPK2 RMDN1 RNASE1 RNASE2 RNASE3 RNASE4 RNASE6 RNASET2 RNPEP ROBO1 ROR1 ROR2 RSPO1 RSPO2 RSPO3 RSPO4 RTN4R RTP4 S100A12 S100A16 S100A2 S100A4 S100A6 S100A7 SAA1 SAA2 SAA4 SAR1A SARS2 SAT2 SBDS SCARA5 SCARF1 SCARF2 SCG3 SCGB3A1 SCO2 SCUBE1 SECTM1 SELENOM SELENOW SELL SELP SELPLG SEMA3C SEMA3E SEMA3G SEMA4A SEMA4D SEMA5A SEMA6A SEMA6B SEMA7A SERPINA1 SERPINA10 SERPINA11 SERPINA12 SERPINA3 SERPINA4 SERPINA5 SERPINA9 SERPINB1 SERPINB13 SERPINB8 SERPIND1 SERPINE1 SERPINE2 SERPINF1 SERPINF2 SERPING1 SERPINH1 SEZ6L SFRP1 SFRP4 SFTPB SFTPD SH3BGRL2 SH3BGRL3 SH3GLB2 SHANK3 SHBG SHC1 SHH SHMT1 SIGLEC12 SIGLEC14 SIGLEC15 SIGLEC5 SIGLEC6 SIGLEC7 SIGLEC9 SIRPA SIRPB1 SIRPG SLAMF6 SLAMF7 SLIT2 SLITRK3 SLITRK5 SLITRK6 SLPI SMAP1 SMOC1 SMOC2 SMPD1 SMPDL3A SNUPN SNX8 SOD3 SORD SPARC SPARCL1 SPATA20 SPHK1 SPINK1 SPINK2 SPINK4 SPINK6 SPINK7 SPINT1 SPINT2 SPINT3 SPOCK2 SPOCK3 SPON1 SPON2 SPSB1 SRA1 SRGN SRL ST13 ST3GAL1 ST3GAL6 ST6GALNAC2 ST6GALNAC6 ST8SIA6 STAMBP STARD5 STAT3 STX18 STX7 STX8 SVEP1 SWAP70 TAC1 TAFA5 TAGLN2 TALDO1 TAPBPL TARS1 TAX1BP3 TBC1D5 TBCB TBCE TBL2 TCL1A TCN1 TCN2 TEK TEPSIN TESC TFF1 TFF2 TGFBI TGFBR3 THBS2 THBS4 THG1L THSD1 TIE1 TIMP3 TIMP4 TINAGL1 TIRAP TLL1 TLR1 TLR3 TMED2 TMEFF1 TMEM132A TMEM132B TMEM132C TMEM132D TMEM190 TNC TNFAIP6 TNFAIP8 TNFRSF10D TNFRSF11B TNFRSF17 TNFRSF1A TNFRSF1B TNFRSF21 TNFSF12 TNFSF13B TNFSF14 TNFSF15 TNFSF8 TNR TP53I3 TPI1 TPP1 TPSAB1 TPSB2 TPST1 TPST2 TPT1 TRABD2A TREM1 TREM2 TREML2 TRIL TRIM3 TRIP10 TSTD1 TXNDC12 TXNDC15 TXNDC5 TXNL4B TYMP TYRO3 UBASH3B UBE2K UBLCP1 UCMA UGDH UGT1A1 UGT1A6 UNC5B UNC5C UNC5D UPP1 UROD USP15 UST UXS1 VASN VAV1 VEGFA VEGFC VIT VNN2 VOPP1 VPS4A VSIR VTA1 VTI1B VWA1 VWA2 VWC2 WARS1 WFDC1 WFDC2 WFIKKN2 XCL2 XPNPEP1 XXYLT1 YWHAB YWHAZ ZFAND1

Column: supplementary_tables.xlsx-ST9_cond_coloc_PWAS-Unnamed_1
Genes (26): ABO AKT1 ANXA5 B3GNT2 CADM1 CHMP2B FGF7 GSTA1 GSTM1 GSTM3 GSTM4 HEXIM1 HGFAC IHH MAPRE1 PCSK1 PDIA5 PLA2R1 PTPRS QSOX2 RAB2A SERPING1 SMOC2 TIMP4 TNFSF12 WFDC2

Column: supplementary_tables.xlsx-ST10_novel_candidates_TSH-Supplementary_Table_10_List_of_plasma_proteins_associated_with_TSH_not_found_in_a_significant_GWAS_locus
Genes (5): B3GNT2 CHMP2B PDIA5 QSOX2 WFDC2
